Paper: PMC11212242
Source: Rummagene, which extracts columns of genes from supplementary tables. Genes are given as human symbols even where the study used another organism, and not in the table's order.

Column: 12967_2024_5403_MOESM4_ESM.docx-0-TF
Genes (6): BCLAF1, FOS, FOSB, IRF1, JUN, NFE2L2

Column: 12967_2024_5403_MOESM4_ESM.docx-0-gene
Genes (12): DDIT3, DUSP2, GADD45B, IL1B, IRF1, JUN, MAP2K1, MAP2K3, MAP3K8, NFE2L2, NR4A1, TNF

Column: 12967_2024_5403_MOESM5_ESM.docx-0-Unnamed_0
Genes (7): BCLAF1, FOS, FOSB, IRF1, JUN, NFE2L2, TF
